Paper: PMC12878381
Source: Rummagene, which extracts columns of genes from supplementary tables. Genes are given as human symbols even where the study used another organism, and not in the table's order.

Column: mmc1.docx-0-gene
Genes (17): ANO4 BMP2 CAPN8 CPA4 CYP1A1 DOCK10 FBXO3 HLA-B INTS3 MYF5 PEPD PREX1 PXYLP1 SGCD TAFA5 TSEN15 ZNF416

Column: mmc1.docx-1-gene
Genes (9): ABCG2 AHR BDNF CYP1A1 CYP1A2 EFCAB5 GCKR MLXIPL POR

Column: mmc1.docx-2-gene
Genes (9): AHR AKAP6 GCKR MC4R MLXIPL OR8U8 POR SEC16B TMEM18
